Source: Rummagene, which extracts columns of genes from supplementary tables. Genes are given as human symbols even where the study used another organism, and not in the table's order.

Genes (784): ABCB9, ABCC11, ABCC5, ABCG1, ABLIM2, ABR, ACAP3, ACKR2, ACOX3, ACSBG2, ACSF3, ACSS1, ACTB, ACY3, ADA, ADAM12, ADAMTS16, ADAMTS9, ADAR, ADARB1, ADARB2, ADCY8, ADCYAP1R1, ADGRA1, ADGRA3, ADGRB1, ADGRB2, ADGRD1, ADGRG1, ADGRL1, ADNP2, ADPRHL1, ADRA1D, ADRA2C, ADSS1, AEBP2, AEN, AFAP1L2, AGAP1, AGPAT3, AGPAT4, AGRN, AHDC1, AHRR, AKAP6, ALDH1A2, ALDH3B2, ALG12, ALKAL1, ALOX5, AMZ1, ANGPT2, ANK1, ANKLE2, ANKRD11, ANKRD18B, ANKRD29, ANKRD46, ANO2, ANO7, APBA2, APBB1, APBB2, APCDD1L, ARHGAP22, ARHGAP26, ARHGAP39, ARHGDIG, ARHGEF1, ARHGEF10L, ARHGEF3, ARID3A, ASXL3, ATAD1, ATAD3A, ATF3, ATG9B, ATP12A, ATP2B2, ATXN3, AUTS2, BAIAP2, BAIAP3, BASP1, BAX, BBC3, BBS9, BCKDHB, BGN, BICD1, BPIFB1, BRAF, BRD7, BRF1, BTG3, BTG4, C2CD2, C8orf34, CA10, CACNA1A, CACNA1C, CACNA1D, CACNA1E, CADM1, CALD1, CALN1, CAMK2B, CAMTA1, CAP2, CAPN11, CARS2, CASKIN1, CASZ1, CAV3, CAVIN1, CBFA2T3, CBLB, CCDC158, CCDC170, CCDC187, CCDC57, CCDC60, CCDC77, CCDC85C, CCM2, CCN2, CCN4, CCNG1, CCNG2, CD300H, CD7, CDC42EP3, CDC50A, CDH4, CDKN1A, CDRT4, CEACAM16, CELF5, CEP112, CEP164, CEP170B, CEP68, CEP72, CEP85L, CERS5, CERS6, CFAP144, CFAP20DC, CFAP46, CFAP74, CFTR, CHD2, CHGA, CHRNA6, CHST13, CHST14, CIMAP2, CIMAP3, CLASP1, CLCN2, CLDN14, CLEC17A, CLEC18B, CLEC2A, CLIC6, CLMN, CMAS, CMIP, CNNM4, CNOT2, COBL, COL17A1, COL18A1, COL22A1, COL4A1, COL4A2, COL5A1, COL9A3, COLEC10, COTL1, COX4I2, CRACDL, CRYAA, CRYL1, CSF2RA, CSMD1, CTDP1, CTNND2, CTTNBP2NL, CUX2, CXCL13, CYP3A7, CYP4F2, CYP4F3, CYRIA, CYTH4, DAAM2, DAO, DCLK1, DCLK3, DCP1B, DDB2, DDX24, DDX43, DENND2B, DENND2D, DENND3, DERA, DIP2C, DLEU7, DLGAP2, DLGAP4, DMRTB1, DNAH17, DNM2, DOCK1, DOT1L, DPH1, DPH6, DPP6, DPYSL4, DRAXIN, DRC3, DTWD1, DTX2, DVL1, DYNC1H1, DYNC2I1, DYRK1A, DYSF, ECE2, EDA2R, EDN2, EEFSEC, EFCAB11, EFCAB5, EFCAB6, EFNA5, EFR3A, EGFLAM, EGFR, EGLN3, EIF3D, ELAVL3, ELFN1, EN2, EPHA2, EPHA8, EPHB2, EPS15L1, ERG, ERICH1, ESRP1, ESRRB, ESRRG, ETNK1, EVA1C, EVC, EVI5L, EXD3, F10, FA2H, FABP6, FAIM2, FAM110B, FAM3B, FAM53A, FAS, FBN3, FBRSL1, FBXO15, FBXO22, FCGBP, FCMR, FGD3, FGF3, FIZ1, FMN1, FOSL1, FOXI2, FOXN1, FOXRED1, FRG2B, FRMD1, FRY, FSCB, FSTL1, FTCD, GABRA5, GABRG3, GADD45A, GADD45B, GAK, GALNT11, GALNT9, GALR1, GAS6, GATC, GCC2, GCNT2, GHR, GHRHR, GIPC2, GJB5, GLRX3, GMDS, GNA14, GNG4, GPC3, GPC6, GPHN, GPR162, GPR26, GPR39, GPRIN2, GPX1, GPX7, GRAMD1B, GRAMD4, GREM2, GRHL2, GRIK3, GRIN1, GRK1, GRK7, GRN, GSDMD, GSDME, GSG1L, GUCA2A, HACL1, HDAC4, HDAC9, HDGFL2, HDHD5, HERC5, HES2, HGFAC, HIKESHI, HIPK2, HIVEP3, HMCN2, HNRNPA3, HPCAL1, HROB, HS6ST2, HSD3B7, HTT, HUNK, IGFBP7, IGFL3, IGSF9B, IKZF1, IL23R, IL31RA, IMMP2L, INSM1, INSR, IP6K3, IQCE, IQSEC1, ITGA9, ITIH5, JADE1, JADE2, JADE3, JAK2, JAKMIP1, KALRN, KCNB2, KCNIP3, KCNJ1, KCNJ12, KCNMA1, KCNN4, KCNQ1, KCNQ2, KCNQ3, KCNS3, KCNT1, KCTD16, KIF16B, KIF1A, KIF5C, KIF9, KIRREL3, KISS1, KITLG, KLHL29, KLRG1, KMT5B, KNDC1, KPNA1, KRT80, KRTAP10-6, KRTAP10-7, KSR2, LAMA5, LAMC3, LAMP5, LAPTM5, LGR6, LINGO1, LMF1, LMTK1, LOC102724197, LOXHD1, LOXL2, LSM3, LTBP1, MACF1, MAD1L1, MAGI2, MAN1B1, MAP4K4, MAST3, MBOAT1, MCF2L, MDM2, MDM4, MEGF6, METTL15, METTL8, MGRN1, MICALL2, MLPH, MLXIP, MLYCD, MMEL1, MN1, MOB3A, MPND, MRM2, MRPS22, MSGN1, MTDH, MTFR1, MTURN, MTUS2, MUC12, MUC19, MYBL1, MYBPC3, MYH13, MYMK, MYO3B, MYT1, MYT1L, N4BP1, NALCN, NAPA, NCOR2, NCR3LG1, NDUFAF8, NDUFS7, NEGR1, NEO1, NEURL1, NGEF, NIPAL2, NKAIN4, NOBOX, NOC4L, NPIPB9, NPY4R, NRG3, NRXN2, NSMCE2, NTM, NTPCR, NXN, NYAP2, OBSCN, OCA2, OLFM1, OMA1, OR1E1, OR4F16, OR52K2, OSBPL3, OSER1, OSGIN1, OTOF, OTOS, OTP, PAK4, PAQR5, PARD3B, PARD6G, PARVB, PCMTD1, PCNA, PCNT, PCNX1, PCNX2, PDE10A, PDE1B, PDE4D, PDE6A, PDE9A, PDGFC, PDGFRB, PDSS2, PDXK, PDZD2, PEPD, PGF, PHF14, PHYKPL, PIAS2, PIAS4, PIDD1, PIK3R6, PKD1L2, PKHD1, PKN1, PKN2, PLA2G4F, PLAAT4, PLCG2, PLCXD1, PLEKHA2, PLEKHG4B, PLEKHN1, PLK2, PLK3, PLSCR5, PLXNA2, POC1A, POLE, POLN, PON3, POTEH, POU2F2, PPARGC1B, PPDPFL, PPL, PPP1R37, PPP2R2C, PPP2R3B, PPP4R3A, PPP4R4, PRAG1, PRDM1, PRDM16, PRIMA1, PRKAG2, PRKAR2A, PRKCE, PRLH, PRMT7, PRPF40A, PRR20G, PRR5, PSMC2, PTAFR, PTDSS2, PTP4A1, PTPN14, PTPRF, PTPRM, PTPRN2, PTPRU, PUM1, PXDN, QTGAL, RAB40B, RAB40C, RAB7B, RADIL, RAP1GAP2, RAPGEF1, RASA3, RASA4, RASSF3, RBFOX1, RBFOX3, RBM19, RBPJ, RCN1, RET, REV3L, RFC3, RFLNA, RGS20, RGS7, RGS8, RHPN1, RIDA, RILPL1, RIPK1, RNASET2, RNF216, ROR2, RPL39L, RPS19, RPS27L, RPS6KA2, RPTOR, RRAD, RRM2B, RRP1, RUNX2, RXRA, S100A2, SARDH, SBF1, SBF2, SCGB2A1, SCML4, SCN5A, SCNN1D, SCOC, SDHAF3, SDK1, SDK2, SEMA3B, SEMA6A, SEPTIN10, SERINC2, SESN1, SEZ6L, SFSWAP, SH3BP2, SH3TC1, SHANK1, SHANK2, SHANK3, SHB, SHC2, SHISA7, SHISA9, SIL1, SIPA1L3, SLC12A4, SLC12A7, SLC16A10, SLC22A31, SLC25A12, SLC26A11, SLC2A5, SLC35D4, SLC38A10, SLC40A1, SLC4A4, SLC5A9, SLC6A11, SLC6A18, SLC6A19, SLC6A3, SMARCA2, SMARCB1, SMOC2, SMYD3, SNAP29, SNAP47, SNED1, SNRPN, SNTG1, SNTG2, SOHLH1, SORCS2, SPAAR, SPIRE1, SPNS3, SPPL2B, SRC, SRGAP2, SRGAP2B, SRGAP2C, SRSF8, SSUH2, ST18, STARD8, STAT5B, STAT6, STK32C, STON1-GTF2A1L, STXBP2, SUGCT, SWAP70, SYNE1, SYT2, SYT6, SYT8, SYTL2, SZT2, TAB2, TAGAP, TAPT1, TBC1D16, TERT, TET2, TFAP2E, TG, THBS2, THOC3, TIGAR, TIMM21, TJP3, TLCD3B, TLE1, TMEM132D, TMEM163, TMEM174, TMEM18, TMEM225B, TMEM242, TMEM255B, TMEM260, TMPRSS6, TMT1A, TNFRSF10B, TNFRSF1B, TNRC6C, TNS1, TOGARAM2, TOM1, TOP1MT, TOX2, TPD52, TPO, TRANK1, TRAPPC9, TREML2, TRIB3, TRIM22, TRIM55, TRRAP, TSC22D1, TSGA10, TSNARE1, TSPAN32, TSPAN9, TTC12, TTC28, TTF1, TTLL10, TUBA3C, TWIST2, TXNRD2, UBAC2, UBE2G2, UBE2QL1, UCN3, UPF1, USP49, USP9X, UTF1, UTP14C, VAV2, VPS35L, VWA5B2, VWA8, VWC2, VWCE, WASF1, WDR27, WDR4, WNT10A, WNT7B, WSCD1, XKR4, XRCC5, XXYLT1, ZBTB7A, ZC3H3, ZC3H4, ZDHHC14, ZFAND3, ZFAT, ZFHX3, ZMIZ1, ZNF16, ZNF236, ZNF251, ZNF322, ZNF516, ZNF554, ZNF605, ZNF608, ZNF696, ZNF778, ZNRF3
Column: 41467_2024_44771_MOESM9_ESM.xlsx-WORKSHEET_1-TARGET_GENE; 41467_2024_44771_MOESM9_ESM.xlsx-WORKSHEET_2-HGNC_SYMBOL

Genes (782): ABCB9, ABCC11, ABCC5, ABCG1, ABLIM2, ABR, ACAP3, ACKR2, ACOX3, ACSBG2, ACSF3, ACSS1, ACTB, ACY3, ADA, ADAM12, ADAMTS16, ADAMTS9, ADAR, ADARB1, ADARB2, ADCY8, ADCYAP1R1, ADGRA1, ADGRA3, ADGRB1, ADGRB2, ADGRD1, ADGRG1, ADGRL1, ADNP2, ADPRHL1, ADRA1D, ADRA2C, ADSS1, AEBP2, AEN, AFAP1L2, AGAP1, AGPAT3, AGPAT4, AGRN, AHDC1, AKAP6, ALDH1A2, ALDH3B2, ALG12, ALKAL1, ALOX5, AMZ1, ANGPT2, ANK1, ANKLE2, ANKRD11, ANKRD18B, ANKRD29, ANKRD46, ANO2, ANO7, APBA2, APBB1, APBB2, APCDD1L, ARHGAP22, ARHGAP26, ARHGAP39, ARHGDIG, ARHGEF1, ARHGEF10L, ARHGEF3, ARID3A, ASXL3, ATAD1, ATAD3A, ATF3, ATG9B, ATP12A, ATP2B2, ATXN3, AUTS2, BAIAP2, BAIAP3, BASP1, BAX, BBC3, BBS9, BCKDHB, BGN, BICD1, BPIFB1, BRAF, BRD7, BRF1, BTG3, BTG4, C2CD2, C8orf34, CA10, CACNA1A, CACNA1C, CACNA1D, CACNA1E, CADM1, CALD1, CALN1, CAMK2B, CAMTA1, CAP2, CAPN11, CARS2, CASKIN1, CASZ1, CAV3, CAVIN1, CBFA2T3, CBLB, CCDC158, CCDC170, CCDC187, CCDC57, CCDC60, CCDC77, CCDC85C, CCM2, CCN2, CCN4, CCNG1, CCNG2, CD300H, CD7, CDC42EP3, CDC50A, CDH4, CDKN1A, CDRT4, CEACAM16, CELF5, CEP112, CEP164, CEP170B, CEP68, CEP72, CEP85L, CERS5, CERS6, CFAP144, CFAP20DC, CFAP46, CFAP74, CFTR, CHD2, CHD9NB, CHGA, CHRNA6, CHST13, CHST14, CIMAP2, CIMAP3, CLASP1, CLCN2, CLDN14, CLEC17A, CLEC18B, CLEC2A, CLIC6, CLMN, CMAS, CMIP, CNNM4, CNOT2, COBL, COL17A1, COL18A1, COL22A1, COL4A1, COL4A2, COL5A1, COL9A3, COLEC10, COTL1, COX4I2, CRACDL, CRYAA, CRYL1, CSF2RA, CSMD1, CTDP1, CTNND2, CTTNBP2NL, CUX2, CXCL13, CYP3A7, CYP4F2, CYP4F3, CYRIA, CYTH4, DAAM2, DAO, DCLK1, DCLK3, DCP1B, DDB2, DDX24, DDX43, DENND2B, DENND2D, DENND3, DERA, DIP2C, DLEU7, DLGAP2, DLGAP4, DMRTB1, DNAH17, DNM2, DOCK1, DOT1L, DPH1, DPH6, DPP6, DPYSL4, DRAXIN, DRC3, DTWD1, DTX2, DVL1, DYNC1H1, DYNC2I1, DYRK1A, DYSF, ECE2, EDA2R, EDN2, EEFSEC, EFCAB11, EFCAB5, EFCAB6, EFNA5, EFR3A, EGFLAM, EGFR, EGLN3, EIF3D, ELAVL3, ELFN1, EN2, EPHA2, EPHA8, EPHB2, EPS15L1, ERG, ERICH1, ESRP1, ESRRB, ESRRG, ETNK1, EVA1C, EVC, EVI5L, EXD3, F10, FA2H, FABP6, FAIM2, FAM110B, FAM3B, FAM53A, FAS, FBN3, FBRSL1, FBXO15, FBXO22, FCGBP, FCMR, FGD3, FGF3, FIZ1, FMN1, FOSL1, FOXI2, FOXN1, FOXRED1, FRG2B, FRMD1, FRY, FSCB, FSTL1, FTCD, GABRA5, GABRG3, GADD45A, GADD45B, GAK, GALNT11, GALNT9, GALR1, GAS6, GATC, GCC2, GCNT2, GHR, GHRHR, GIPC2, GJB5, GLRX3, GMDS, GNA14, GNG4, GPC3, GPC6, GPHN, GPR162, GPR26, GPR39, GPRIN2, GPX1, GPX7, GRAMD1B, GRAMD4, GREM2, GRHL2, GRIK3, GRIN1, GRK1, GRK7, GRN, GSDMD, GSDME, GSG1L, GUCA2A, HACL1, HDAC4, HDAC9, HDGFL2, HDHD5, HERC5, HES2, HGFAC, HIKESHI, HIPK2, HIVEP3, HMCN2, HNRNPA3, HPCAL1, HROB, HS6ST2, HSD3B7, HTT, HUNK, IGFBP7, IGFL3, IGSF9B, IKZF1, IL23R, IL31RA, IMMP2L, INSM1, INSR, IP6K3, IQCE, IQSEC1, ITGA9, ITIH5, JADE1, JADE2, JADE3, JAK2, JAKMIP1, KALRN, KCNB2, KCNIP3, KCNJ1, KCNJ12, KCNMA1, KCNN4, KCNQ1, KCNQ2, KCNQ3, KCNS3, KCNT1, KCTD16, KIF16B, KIF1A, KIF5C, KIF9, KIRREL3, KISS1, KITLG, KLHL29, KLRG1, KMT5B, KNDC1, KPNA1, KRT80, KRTAP10-6, KRTAP10-7, KSR2, LAMA5, LAMC3, LAMP5, LAPTM5, LGR6, LINGO1, LMF1, LMTK1, LOXHD1, LOXL2, LSM3, LTBP1, MACF1, MAD1L1, MAGI2, MAN1B1, MAP4K4, MAST3, MBOAT1, MCF2L, MDM2, MDM4, MEGF6, METTL15, METTL8, MGRN1, MICALL2, MLPH, MLXIP, MLYCD, MMEL1, MN1, MOB3A, MPND, MRM2, MRPS22, MSGN1, MTDH, MTFR1, MTURN, MTUS2, MUC12, MUC19, MYBL1, MYBPC3, MYH13, MYMK, MYO3B, MYT1, MYT1L, N4BP1, NALCN, NAPA, NCOR2, NCR3LG1, NDUFAF8, NDUFS7, NEGR1, NEO1, NEURL1, NGEF, NIPAL2, NKAIN4, NOBOX, NOC4L, NPIPB9, NPY4R, NRG3, NRXN2, NSMCE2, NTM, NTPCR, NXN, NYAP2, OBSCN, OCA2, OLFM1, OMA1, OR1E1, OR4F16, OR52K2, OSBPL3, OSER1, OSGIN1, OTOF, OTOS, OTP, PAK4, PAQR5, PARD3B, PARD6G, PARVB, PCMTD1, PCNA, PCNT, PCNX1, PCNX2, PDE10A, PDE1B, PDE4D, PDE6A, PDE9A, PDGFC, PDGFRB, PDSS2, PDXK, PDZD2, PEPD, PGF, PHF14, PHYKPL, PIAS2, PIAS4, PIDD1, PIK3R6, PKD1L2, PKHD1, PKN1, PKN2, PLA2G4F, PLAAT4, PLCG2, PLCXD1, PLEKHA2, PLEKHG4B, PLEKHN1, PLK2, PLK3, PLSCR5, PLXNA2, POC1A, POLE, POLN, PON3, POTEH, POU2F2, PPARGC1B, PPDPFL, PPL, PPP1R37, PPP2R2C, PPP2R3B, PPP4R3A, PPP4R4, PRAG1, PRDM1, PRDM16, PRIMA1, PRKAG2, PRKAR2A, PRKCE, PRLH, PRMT7, PRPF40A, PRR20G, PRR5, PSMC2, PTAFR, PTDSS2, PTP4A1, PTPN14, PTPRF, PTPRM, PTPRN2, PTPRU, PUM1, PXDN, QTGAL, RAB40B, RAB40C, RAB7B, RADIL, RAP1GAP2, RAPGEF1, RASA3, RASA4, RASSF3, RBFOX1, RBFOX3, RBM19, RBPJ, RCN1, RET, REV3L, RFC3, RGS20, RGS7, RGS8, RHPN1, RIDA, RILPL1, RIPK1, RNASET2, RNF216, ROR2, RPL39L, RPS19, RPS27L, RPS6KA2, RPTOR, RRAD, RRM2B, RRP1, RUNX2, RXRA, S100A2, SARDH, SBF1, SBF2, SCGB2A1, SCML4, SCN5A, SCNN1D, SCOC, SDHAF3, SDK1, SDK2, SEMA3B, SEMA6A, SEPTIN10, SERINC2, SESN1, SEZ6L, SFSWAP, SH3BP2, SH3TC1, SHANK1, SHANK2, SHANK3, SHB, SHC2, SHISA7, SHISA9, SIL1, SIPA1L3, SLC12A4, SLC12A7, SLC16A10, SLC22A31, SLC25A12, SLC26A11, SLC2A5, SLC35D4, SLC38A10, SLC40A1, SLC4A4, SLC5A9, SLC6A11, SLC6A18, SLC6A19, SLC6A3, SMARCA2, SMARCB1, SMOC2, SMYD3, SNAP29, SNAP47, SNED1, SNRPN, SNTG1, SNTG2, SOHLH1, SORCS2, SPAAR, SPIRE1, SPNS3, SPPL2B, SRC, SRGAP2, SRGAP2B, SRGAP2C, SRSF8, SSUH2, ST18, STARD8, STAT5B, STAT6, STK32C, STON1-GTF2A1L, STXBP2, SUGCT, SWAP70, SYNE1, SYT2, SYT6, SYT8, SYTL2, SZT2, TAB2, TAGAP, TAPT1, TBC1D16, TERT, TET2, TFAP2E, TG, THBS2, THOC3, TIGAR, TIMM21, TJP3, TLCD3B, TLE1, TMEM132D, TMEM163, TMEM174, TMEM18, TMEM225B, TMEM242, TMEM255B, TMEM260, TMPRSS6, TMT1A, TNFRSF10B, TNFRSF1B, TNRC6C, TNS1, TOGARAM2, TOM1, TOP1MT, TOX2, TPD52, TPO, TRANK1, TRAPPC9, TREML2, TRIB3, TRIM22, TRIM55, TRRAP, TSC22D1, TSGA10, TSNARE1, TSPAN32, TSPAN9, TTC12, TTC28, TTF1, TTLL10, TUBA3C, TWIST2, TXNRD2, UBAC2, UBE2G2, UBE2QL1, UCN3, UPF1, USP49, USP9X, UTF1, UTP14C, VAV2, VPS35L, VWA5B2, VWA8, VWC2, VWCE, WASF1, WDR27, WDR4, WNT10A, WNT7B, WSCD1, XKR4, XRCC5, XXYLT1, ZBTB7A, ZC3H3, ZC3H4, ZDHHC14, ZFAND3, ZFAT, ZFHX3, ZMIZ1, ZNF16, ZNF236, ZNF251, ZNF322, ZNF516, ZNF554, ZNF605, ZNF608, ZNF696, ZNF778, ZNRF3
Column: 41467_2024_44771_MOESM9_ESM.xlsx-WORKSHEET_1-Unnamed_1

Genes (122): ACTB, ADIPOR1, AHNAK, ALDH1A1, ALOX5AP, ARF5, ARID1B, ATP5MG, ATP6V0A2, BLVRB, BMP2K, CARHSP1, CAST, CCND3, CD24, CD74, CD84, CDK2AP2, CEBPD, CNN2, CORO1A, CPA3, CTSG, CYBA, CYBB, DUSP1, EDARADD, EEF1A1, EIF1, FAU, FIS1, FOS, FOXP1, FTH1, GABARAPL2, GAPDH, GCLM, GDA, GLRX, GRINA, H2AC25, H2AX, H3-5, HMGB2, HPGDS, IL33R, KIT, LMO4, LYZ, MAP1LC3A, MARCHF2, MCTP2, MKRN1, MS4A2, MSRB1, MT-ATP6, MT-ATP8, MT-CO1, MT-CO2, MT-CO3, MT-CYB, MT-ND1, MT-ND2, MT-ND3, MT-ND4, MT-ND4L, MT-ND5, MT-ND6, MYL6, NAP1L1, NCF1, NCF2, NTM, PHOSPHO1, PIM1, PKM, PPDPF, PRNP, PTMA, PYGL, RAB27B, RAB5IF, RGS13, RHEX, RNF10, RPL11, RPL12, RPL13A, RPL34, RPL37, RPL37A, RPL39, RPL41, RPLP1, RPS28, RSRP1, SAT1, SCAF11, SET, SLC18A2, SLC25A37, SLC25A39, SLC48A1, SPI1, SRRM2, TALDO1, TECR, TESPA1, TGOLN2, TKT, TPSAB1, TPSB2, TXNIP, UBB, UBC, UBL5, UCP2, UQCRHL, VASP, VWA5A, ZEB2, ZFP36
Column: 41467_2024_44771_MOESM10_ESM.xlsx-WORKSHEET_1-HGNC_SYMBOL

Genes (112): ACTB, AHNAK, AKAP13, ALAS2, ANXA1, APOC1, ARHGEF6, ARPC1B, ARPC3, B2M, BLVRB, BPGM, BTK, CCL2, CD63, CLU, CTSC, CTTNBP2, DDIT4, EEF1A1, EEF1B2, EEF2, EPB41, FAM220A, FCER1G, FECH, FOS, GAPDH, GATA2, H3-3A, H3-3B, HBA1, HBB, HBD, HERPUD1, HLA-B, HPGD, HS3ST1, HSPA8, IFITM2, IGFL2, ISCA1, ISG20, JUN, JUNB, KIT, KLF6, KRT1, LAPTM4A, LGALS3, LTC4S, LYZ, MKRN1, MS4A2, MT-ATP6, MT-CO1, MT-CO2, MT-CO3, MT-CYB, MT-ND1, MT-ND2, MT-ND3, MT-ND4, MT-ND4L, MT-ND5, MT-ND6, MTHFD2, PABPC1, PRXL2A, RAB27B, RACK1, RNF10, RPL10, RPL12, RPL13, RPL15, RPL18A, RPL26, RPL28, RPL29, RPL3, RPL30, RPL39, RPL41, RPL6, RPL8, RPLP0, RPLP1, RPS10, RPS13, RPS15A, RPS18, RPS19, RPS25, RPS26, RPS27, RPS3, RSAD2, S100A4, S100A6, SLC25A37, SLC25A39, SNCA, SRP14, TENT5C, TPSAB1, TPSB2, UBB, UBE2L6, UCP2, ZEB2, ZFP36L1
Column: 41467_2024_44771_MOESM10_ESM.xlsx-WORKSHEET_2-HGNC_SYMBOL

Genes (32): ACTA2, AEN, APOBEC3H, ARC, ASTN2, BAX, BBC3, BTG2, CCNG1, CDKN1A, CYFIP2, DDB2, DENND2D, EDA2R, FDXR, GDF15, LIF, MDM2, NLRP1, PHLDA3, PLXNB2, RPS27L, SESN1, SOCS1, SULF2, TNFRSF10B, TNFRSF10C, TNFRSF10D, TNFSF9, TRIM22, VWCE, ZMAT3
Column: 41467_2024_44771_MOESM13_ESM.xlsx-Figure_3-Unnamed_0

Paper: PMC10800356 (part 4 of 4)
